Paper: PMC11353374
Source: Rummagene, which extracts columns of genes from supplementary tables. Genes are given as human symbols even where the study used another organism, and not in the table's order.

Column: genes-15-01075.nxml-Table_2-Gene_Name
Genes (10): ALAS2 DMTN EPB42 FECH GATA1 GYPA GYPB KLF1 SLC4A1 SNCA
